Source: Rummagene, which extracts columns of genes from supplementary tables. Genes are given as human symbols even where the study used another organism, and not in the table's order.

Genes (14): EGR2, GFAP, MOBP, ENPP2, PLP1, RNF130, ERBB3, MPZ, ASPA, LAMA4, MBP, APOD, CNTF, SOX10
Column: 12031_2025_2321_MOESM1_ESM.xlsx-Supp_Table_1-Unnamed_1

Paper: PMC11845537
